Gene lists read by software from the paper's tables and supplementary files (Rummagene). Names were converted to human gene symbols, whatever the organism studied; row order is not kept.

Genes (5): BIK JAZF1 MSMB NKX3-1 THADA
Column: v1.xml-Table_2-Gene

Paper: PMC3913476
